Source: Rummagene, which extracts columns of genes from supplementary tables. Genes are given as human symbols even where the study used another organism, and not in the table's order.

Genes (686): RNF26, CNTN3, PRSS35, GHSR, FAM171A1, ACE2, INHBA, PCDH7, PIK3CD, APBB1IP, RYR2, STAT2, NLRC5, PHLDA1, KCNJ4, TMEM119, MT-ND3, CDH11, TNFSF8, ACKR4, NFATC1, GRK1, GPC1, COL8A1, CDCP2, CFAP45, COMTD1, NYX, SRSF5, TTC36, MALRD1, SLC2A10, RAB15, TNNI3K, CEP170, IMPA2, BIK, TEK, CAMK2B, CCN3, QRFPR, BCAN, KCNC2, NOS2, PPP2R2B, DES, GPX3, ODAD2, KCTD21, BST1, PRAG1, KIF26B, MAN1A1, SH3BGRL2, ETV5, FAM221A, CSF2RA, SPSB4, TRMT9B, SFSWAP, HCN2, LRAT, SEMA6A, BAIAP2L1, SLC49A4, MT-ATP6, IGFBP4, MAN2A1, ETV4, HOXB2, SEMA3B, GALNT15, UPP1, CFI, SLC9A8, DUSP4, PPDPF, ARFGEF3, TUBD1, CLIP4, GRIA2, CLIC3, GPLD1, DIXDC1, CALCRL, ST3GAL1, GGH, FSCN1, GDF11, AADAC, USH2A, MARCHF4, ITGA2B, ANKDD1A, RHOH, FIBIN, RAB11FIP2, PLCB1, UCP3, TMEM35A, KIF9, ATOH8, RELN, ACTG2, MT-ND4, RNF122, ZNF488, ERMP1, CUBN, AGMAT, TMEM71, CNN1, FST, ST6GALNAC1, CHST7, RIN3, AMER2, PTGDR, FBXL16, HSF4, SLC36A4, GPR153, AQP3, SLC34A1, DLGAP1, PECR, BOLA1, ZMYND10, TMOD4, CMKLR2, FAM167B, KRT75, TNFRSF18, MT-CO2, IGSF1, FOXG1, KCTD14, FAR2, PRDM16, TMEM243, FLRT3, TMEM62, IL33R, BCL11A, COL4A2, CHAC1, HLA-DMA, EVA1C, TNNT1, WIF1, PCBD1, ST8SIA5, APOD, KLHL6, CTHRC1, TMC3, FHL1, MAPK11, ENO2, CYP24A1, CIDEC, CYP2W1, GCG, NMUR1, ANGPTL4, TFRC, ANXA13, KHK, BMP5, BBOX1, GOLIM4, SLCO3A1, ITGB7, RLN3, DZIP1, PRELP, MAP1B, CD34, WWTR1, EPAS1, EPS8, GABRD, MT-ATP8, PRR5L, UROC1, NME8, ATP6V0D2, FOSB, GLUL, IL1B, CTH, COL18A1, DIPK1A, PTPRJ, HOXB8, SLC25A15, TOR3A, SCARF2, NFIA, ARL10, HEY2, RYR3, LRIT1, CCDC50, TEKT2, PTK2B, CECR2, BCL2A1, KIF21A, JPH1, NTPCR, ARHGAP35, MAPK12, ACTN2, PIP5K1B, SLC17A9, ITGA7, FBXO2, AGPAT5, LDLRAD3, HK3, SYCE3, LRP1B, ADTRP, CCDC181, ANKH, CACNA2D2, KIAA2013, SDR42E2, MYH7, FGF2, ADAMTS9, CFAP126, ASPHD2, LMO1, PRKCZ, ADAMTS6, PHACTR2, INHBC, GCNT4, ZMYND12, ABL1, SLC1A6, KIRREL3, DZIP1L, SLC45A3, CYBC1, ESR1, DNAAF11, NFIB, KLHDC8B, MYLK2, PDK4, MT-ND2, NQO2, EFNB2, ELMO3, VWF, STK17A, MT-ND5, ANXA6, MATK, CCKBR, LRRC40, TSPAN5, CPZ, GADD45B, NLRC3, CNTN1, ALDH1A1, MAB21L3, CIMIP1, DUOX2, CLEC19A, ABCB11, ABCG2, COL12A1, CPB1, PLA2G10, RBP7, MT-ND4L, APP, ABHD17C, SEMA3C, C10orf71, SYNGR1, SLC4A1, EFNB1, WSB1, GSTT1, RASGRP3, SLC24A3, NEBL, SH2D1A, CAPN3, MTMR7, MYOD1, NR1D1, INHBB, TESK1, AMPD1, FXYD6, SLC37A2, WNT5B, PODN, CFD, SDCBP2, RAC2, TNFRSF6B, FUNDC2, TWIST2, LHX6, CDK18, FSTL3, CCN4, B3GNT4, MATN2, EIF4E3, CACNG2, NEK10, SERPINE2, MASP2, COL5A1, DPF3, TTC7B, PFKM, ANKRD22, CASQ2, NEIL3, LOXL1, CYP26B1, CELF2, TMEM61, IGDCC3, SLC16A4, KLHL42, PLPP7, CRIM1, STC2, OSTN, PLEKHD1, CDC42SE2, PMEPA1, FBLN1, GDF9, CAMKV, LEMD2, SLC7A5, LYPD6B, MMP23B, PITX2, ODF1, LIMS2, CACNA1S, CAPN5, PRPH, ANKRD26, IGFBP7, KLHL41, NEFL, NEK4, TMEM68, CKAP4, RAPGEF3, PLCH2, COLQ, LRP2BP, TRIL, SPTSSB, GSDME, TRPC4, JAKMIP2, FCRL4, SEC16B, LRRC8C, PGPEP1L, FZD4, TLR3, TAGLN3, SLC25A12, GLRX, CIMIP2A, MT-ND6, CARD10, HOXB5, CD226, KIAA1671, CYP39A1, LUM, NPTXR, PCSK4, BLVRA, DBNDD2, GALNT12, OPN1LW, TSPAN32, CLDN5, PDE12, RARRES2, PECAM1, CFAP70, C12orf75, RIMBP2, PROM1, KRT17, PSAP, SLC9A5, AADAT, NCF4, POPDC2, HSPA12A, GAL, EPHX2, DBN1, GLIS1, GDAP1L1, ANKRD1, TAF4B, PIP4P2, ADAP2, SLC6A4, PLD6, ABCA2, FAM110B, RP2, IL31RA, FBLN2, ADAMTS8, TIMP4, UAP1L1, UNC13B, LHX8, PCDH15, DNAJC12, CDKL2, ETV1, WNT2B, HTR1A, TNNC2, IL16, MAMDC2, PLCD4, SPP1, LAMP5, CLCN4, DLGAP2, SFRP2, CLPTM1, HVCN1, MID1, SGSM1, PPP1R9A, SLC35F2, CABP7, TRNAU1AP, ALG14, CA2, VSX1, MT-CYB, GPX8, LIPA, RAP1GAP, TIPE3, PTPRF, CSMD2, COL2A1, FABP7, FAM181B, ELN, CFAP97D1, GPAT2, CHRDL2, EPHA4, SLCO4A1, MPP4, TMEM130, PTGFRN, LRRC15, PIM1, DCLK2, INAVA, FCER1G, SDK2, PGC, ANK3, VEGFD, CCNO, ADCY2, ATRN, SVOP, GALNT7, ACSF2, BFSP1, THSD4, ABCC6, CDHR2, SCNN1A, STOM, TEKT4, SYT6, ADAMTSL2, ACHE, TRIM63, MYOM2, CDYL, MMD2, AMOTL1, FMNL1, LRRC43, DCLK1, RSRP1, CYTH4, PRKCE, SBK1, OVCH2, LRRC3B, CYP46A1, ME3, TCF24, LECT2, KRT14, NAALADL2, CHRNA5, EOGT, CLSTN3, APOBEC2, CRACR2B, SGCA, IQCH, MT-CO1, RAPSN, PTPRN, GJC2, ANKRD9, TMEM132E, LRRC8B, BRSK1, TTC39B, ABCA12, ATP13A2, CRYGN, TMC1, DCBLD1, HOXB6, HGF, PACRGL, PTPRU, COLEC12, MTERF2, CHSY1, CDKN1A, PAX7, ARHGAP24, TNFRSF11B, SIRPA, GLT8D2, SEMA7A, IL18RAP, UST, RARB, BHLHE22, KIF21B, PUDP, CACFD1, RUBCNL, RNASE6, F13A1, EPB41L1, RAP1GAP2, GNGT2, POF1B, DHRS3, PNISR, FOXJ1, TMEM200A, OIT3, WNT6, PTS, CRYL1, GLI1, NME4, HMGA2, PRKAG3, SLC11A1, RMDN1, KIF25, MYOCD, TMEM268, GADD45G, CSRNP3, PRTG, QTMAN, SPRY1, PRSS3, TM6SF1, FDXACB1, FSIP1, SIK1, SYT1, SRL, AGTR2, PYY, FLT4, BMP4, TBXT, UNC13D, DNAI7, ZNF804A, P2RY8, ELMO1, PHEX, PROS1, INPPL1, KCTD18, STAC3, AQP12A, TRPC7, ZNF423, GPNMB, PTX3, SEMA3D, PKIG, SLC6A13, POFUT3, IL1R2, TGFBI, RCAN1, MYF6, LMO2, GLP1R, THBS2, ASMT, HPGDS, GLI2, GNPDA2, SPDYA, FAM180A, NR1H4, MT-ND1, PHLDB2, KYAT3, DNASE1, PLEKHG5, RGS7BP, CD1C, ENTREP1, FER1L6, SMTNL2, PCNX2, GMPR2, PDGFA, RPL3L, NUAK1, HOXA2, RHOQ, IL18R1, TACSTD2, LDLRAD1, PRKN, MGAT4D, NTN1, NOS3, SLC25A29, BCAS1, TSPAN4, VAT1L, RBM38, CPD, SLC2A12, GLT1D1, TNNC1, OTULIN, FGF9, PLBD1, SARDH, SORCS3, NEURL1B, EMID1, TIMP3, BAIAP2L2, VSIG4, MT-CO3, SPOCK3, ARMC2, KCNE2, ATP2A3
Column: 40104_2021_579_MOESM3_ESM.xlsx-DEGs_between_MYOD1NC_VS_MYOD1KO-Unnamed_1

Paper: PMC8101123 (part 3 of 3)
